Gene lists read by software from the paper's tables and supplementary files (Rummagene). Names were converted to human gene symbols, whatever the organism studied; row order is not kept.

Genes (18): ARG1, CCL2, CCL20, CCL26, CCL7, CCL8, CD163, CD68, CD80, CD86, CX3CL1, CXCL1, GAPDH, HGF, IL10, IQGAP1, MYL9, TGFB1
Column: 13046_2023_2863_MOESM1_ESM.docx-3-Gene
Caption: CRC specimens and normal tissues were collected from the Wuhan union hospital (Supplementary file **1**)  Additional file 1: Supplementary Table 1. Information on CRC patient samples. Supplementary Table 2. The shRNA sequences. Supplementary Table 3. List of antibodies used in the experiment. Supplementary Table 4. The primer sequences for RT-qPCR. Supplementary Table 5. The primer sequences for ChIP-qPCR. Supplementary Table 6. Correlation analysis between MYL9 and significant gene markers of immune cells in GEPIA. Supplementary Table 7. Results of correlation between MYL9 and EMT transcription factors. Supplementary Table 8. ZEB1 and MYL9 promoter potential binding sites prediction

Genes (17): CCL2, CCR7, CD163, CD2, CD3D, CD3E, CD68, CD86, CD8A, CD8B, HLA-DPA1, HLA-DPB1, HLA-DRA, IL10, IRF5, MS4A4A, VSIG4
Column: 13046_2023_2863_MOESM1_ESM.docx-5-Gene_markers

Genes (6): SNAI1, SNAI2, SNAI3, TWIST1, ZEB1, ZEB2
Column: 13046_2023_2863_MOESM1_ESM.docx-6-Gene

Paper: PMC10626665
